Paper: PMC7571718
Gene lists read by software from the paper's tables and supplementary files (Rummagene). Names were converted to human gene symbols, whatever the organism studied; row order is not kept.

Column: pone.0240633.s008.xlsx-Genes_of_male_in_GO-gene_name
Caption: (XLSX)  Click here for additional data file
Genes (196): AIMP1, AMFR, AP2M1, APOL1, ARHGAP21, ASAH1, ATF6, ATF7, ATG3, ATP1B3, ATP6AP1, ATP6AP2, ATP6V0B, ATP6V0D1, ATP6V1A, ATRX, AUTS2, B3GALNT1, BAG2, BCAP31, BCL11A, BLOC1S2, BLZF1, BMP2, C2CD3, CAP1, CDA, CDH2, CDH26, CDON, CHD6, CHIT1, CHML, CHP1, COPS7A, CRK, CRTAP, CRYM, CRYZ, CXCL16, DAG1, DCUN1D3, DEGS1, DERL1, DIAPH1, DNAJB6, EDN1, EDNRB, EPHB1, ERLIN1, ESRRG, FOSL2, FSTL3, GABARAPL1, GALNT1, GDI1, GLB1, GM2A, GNS, GPRC5A, GRHL2, GRPEL2, H1-2, H1-4, H1-5, HBEGF, HEXB, HEXIM1, HMGB2, HOXA1, HOXB3, HSPA1A, HSPA5, ID3, IKZF5, IL1A, ITGB1, JMJD6, KLF11, KLF16, KLHL18, KPNA6, KRT6A, LAMC2, LDB1, LMAN2L, LMNA, LMO7, MCFD2, MDK, MED7, MED8, MIER1, MITF, MLX, MOSPD1, MST1R, MTMR9, MUL1, MYADM, MYB, MYCBPAP, MYO1C, NAPA, NCSTN, NDEL1, NDFIP1, NDUFA13, NR3C1, OGFOD1, P3H2, PATZ1, PAX9, PCYOX1, PEX12, PEX19, PFDN1, PGM1, PLAG1, PLAUR, PLCB1, PLK2, PLK3, PLOD3, PPARD, PPARG, PPP2CA, PPT1, PRNP, PROX1, PSMC2, PSMC4, PSMD8, PTP4A2, PTPRM, PURA, PYGL, RAB14, RAB27B, RAB31, RAB5C, RAB7A, RETSAT, RFX3, RGCC, RHOBTB2, RHOF, RNF149, RRAGC, RRM2B, S100A13, SAR1A, SATB2, SCAMP1, SEMA3B, SIX1, SIX2, SLC16A4, SLC35F6, SLC71A2, SLCO4A1, SMAD1, SNX10, SNX2, SNX24, SNX27, SOX2, SOX4, SPR, SPTBN2, STAM, STXBP2, TAF6L, TAF7, TEAD2, TEX2, TFG, THBD, TMED7-TICAM2, TNFRSF10B, TNFRSF12A, TSHZ2, TTC4, UBQLN1, VAMP3, VAT1, XBP1, YIPF5, ZBTB35, ZMYM3, ZNF43, ZNF711, ZNF750, ZNF827, ZNF92, ZSCAN12

Column: pone.0240633.s008.xlsx-Genes_of_female_in_GO-gene_name
Caption: (XLSX)  Click here for additional data file
Genes (548): ABCB6, ABCC2, ACLY, ACVRL1, ADAMTS9, ADARB1, ADIRF, ADM, ADPRHL1, ADRB2, AFF3, AHR, AIFM2, AKR1B15, AKR1C1, AKR1C2, AKR1C3, ALDH18A1, ALDH1A2, ALDH3B2, ALDOA, AMTN, ANXA2, AP1S1, AP2S1, AP4M1, ARFIP2, ARGLU1, ARHGAP11A, ARHGEF2, ARID4A, ARNT, ARRB1, ASB13, ASCL3, ASH1L, ASIC1, ATF5, ATF6B, ATF7IP, ATG101, ATG16L1, ATG9B, ATM, ATP6V0A4, ATXN3, AURKB, B3GALT5, B3GNT3, B3GNT4, B3GNT5, B3GNT6, BACH2, BAG3, BAIAP2L1, BAIAP2L2, BAX, BAZ2B, BCAP31, BCL2L1, BCL6B, BIK, BLID, BMAL2, BMP5, BMPR2, BRCA1, BRMS1, BTF3, BUD31, C1QBP, CADM1, CAMTA1, CAP2, CAPN3, CAPN5, CARD14, CASP8AP2, CBLC, CBR1, CBR3, CCL24, CCL7, CCNB1, CCNH, CCT3, CCT5, CD36, CDA, CDC123, CDC20, CDC34, CDCA7L, CDH5, CDK5, CDK7, CFL1, CGGBP1, CHD2, CHD9, CHEK1, CHMP1B, CKAP4, CKS2, CLDN7, CLIC1, CNOT6L, COMMD10, COPE, COPS6, CREB3, CREB5, CREBL2, CREBRF, CSNK1E, CSTB, CTTN, CXCL5, CXCL6, CXCL8, CYB561, CYP24A1, CYP2C8, CYP2E1, CYP4F11, CYP4F3, DCHS1, DCN, DDB1, DDX5, DIAPH2, DIO2, DKK3, DSP, DYRK3, E2F4, E2F7, E2F8, EBF1, ECT2, EDNRB, EEF1D, EGLN3, ELK4, ELMO3, ENG, ENTR1, EPAS1, ERG, ERN1, ESPL1, ETV1, ETV5, EVI5, F5, FA2H, FABP4, FAM120B, FASN, FBXL2, FBXO31, FBXO32, FBXW10, FBXW5, FBXW9, FGA, FGF10, FGF11, FGG, FIS1, FKBP4, FKBP8, FLI1, FNIP1, FOSL1, FOSL2, FOXA1, FOXM1, FOXN3, FOXP2, FRYL, FUZ, FZD4, G6PD, GABPA, GABRB3, GATAD2B, GCLC, GGH, GJB3, GNB2, GOLM1, GPBP1L1, GPI, GREM1, GTF2A1L, GTPBP4, GTSE1, GUCY2F, H2AZ1, H2BC15, HACE1, HDGF, HEBP2, HEG1, HGF, HGS, HILPDA, HIP1, HIRA, HLF, HMBOX1, HMG20A, HMGCR, HNF4G, HOXA2, HOXA4, HOXA5, HOXA6, HP1BP3, HSP90AB1, HSPA1B, HSPBP1, HSPH1, HTATIP2, HYAL2, ID4, IFT22, IGF1, IMPDH2, INSL4, IPO4, IRAK1, IRF6, IRS2, JUP, KANK2, KARS1, KAT2B, KCTD11, KDM6A, KDM6B, KDR, KHDRBS2, KIF18A, KLF10, KLF12, KLF8, KMT2C, KPNB1, KRABD4, KRT17, KRT18, KRT6A, KRT8, L3MBTL4, LAMC2, LCN2, LDB2, LDHA, LEFTY2, LEPR, LMO3, LRRC27, LRRFIP1, LTBR, MAD2L1, MAFF, MAFG, MAP1LC3A, MED25, MEF2A, MEF2C, MELK, MEOX2, MIF, MMP12, MOK, MORF4L2, MPDU1, MRAS, MSLN, MSRB1, MST1R, MTFP1, MVB12A, MVP, MYC, MYCBP2, MYO5B, MYOCD, NACC1, NAMPT, NCCRP1, NCOA7, NDN, NECTIN1, NFATC2, NFATC3, NFIX, NFYC, NLRP2, NOG, NOL3, NOSTRIN, NOTCH4, NOX4, NQO1, NR0B1, NR2F6, NR3C2, NR5A2, NRBF2, NSMCE1, NTRK2, NTRK3, NTSR1, NUDT2, OCA2, ODC1, OLFM4, OMP, OR52W1, OR56B4, ORM1, OVOL2, PAK6, PAWR, PAX9, PBX2, PBX3, PCNA, PDE2A, PEG3, PER3, PGAM5, PGD, PGK1, PHLDA2, PID1, PIK3R1, PITPNM1, PITX1, PKM, PLA2G1B, PLAGL1, PLAUR, PLK1, PLPP2, PLXNA2, PMAIP1, PNMA1, PNRC1, POLR2I, PPIF, PPRC1, PRDM5, PRDX3, PRDX4, PRICKLE1, PRKCQ, PRSS3, PSENEN, PSMA5, PSMB3, PSMB5, PSMB6, PSMB7, PSMD9, PSME3, PTGES, PTGES2, PTGR1, PTHLH, PTPRH, PUF60, PURA, PYGB, PYHIN1, QSOX1, RAB1B, RAB3B, RAMP3, RANGAP1, RASD1, RASL11A, RBL2, RCOR2, RCOR3, RFWD3, RHOD, RHOV, RHPN2, RIGI, RITA1, RND1, RND3, ROR1, RORA, ROS1, RPL23, RPS14, RPS4X, RRM2, RUNDC1, RUVBL1, RUVBL2, RYBP, S100A14, S100P, S1PR1, SACK1H, SAP30, SAP30L, SBNO2, SCAMP4, SEC23B, SEMA4B, SEMA4G, SFN, SGSM3, SHMT2, SKAP1, SLC16A13, SLC25A39, SLC40A1, SLC5A11, SLC75A1, SLCO4C1, SMAD6, SMARCA2, SMARCB1, SMOX, SMURF1, SNAI1, SP100, SP110, SP4, SP6, SPDEF, SPRED2, SPSB1, SQSTM1, SRC, SREBF1, SRGAP1, SRXN1, SSBP4, STAT4, STC1, STC2, STEAP2, STIL, STIP1, STRAP, STRIP2, STX1A, SUV39H1, SUV39H2, TAF10, TAF6, TAF9B, TARDBP, TASOR, TBC1D16, TBX2, TBX4, TCEANC, TCF21, TCF4, TEAD3, TEK, TENM1, TET1, TFAP2A, TIE1, TLR3, TMEM102, TMEM132A, TNFAIP6, TNFRSF10B, TNFRSF21, TNS2, TOMM22, TOMM34, TOX, TP53INP2, TPX2, TRADD, TRAF2, TRAF4, TRAF7, TRERF1, TRIM22, TRIM24, TRIM28, TRIM31, TSG101, TXNIP, TXNRD1, UBA1, UBE2C, UBE2T, USP13, VPS37C, WDFY3, WIF1, WIPF3, YBX3, YIF1A, ZBTB20, ZBTB37, ZC3H12A, ZEB2, ZFP36L1, ZFPM2, ZFX, ZKSCAN8, ZNF134, ZNF136, ZNF138, ZNF141, ZNF208, ZNF211, ZNF24, ZNF302, ZNF347, ZNF354C, ZNF362, ZNF366, ZNF383, ZNF431, ZNF436, ZNF441, ZNF493, ZNF502, ZNF521, ZNF559-ZNF177, ZNF583, ZNF589, ZNF644, ZNF649, ZNF682, ZNF749, ZNF765, ZNF792, ZSCAN12, ZSCAN26

Column: pone.0240633.s008.xlsx-Intersection_of_genes-gene_name
Caption: (XLSX)  Click here for additional data file
Genes (208): ACVRL1, ADIRF, ADRB2, AHR, ARHGEF2, ARID4A, ARNT, ARRB1, ASCL3, ASH1L, ATF5, ATF6, ATF6B, ATF7IP, ATRX, AURKB, AUTS2, BACH2, BCL11A, BCL6B, BMAL2, BMP2, BMP5, BMPR2, BRCA1, BRMS1, C1QBP, CAMTA1, CCNH, CD36, CDK7, CDON, CGGBP1, CREB3, CREBRF, CRYM, DCN, DDX5, E2F4, E2F7, E2F8, EBF1, EDN1, EDNRB, ELK4, ENG, EPAS1, ERG, ESRRG, ETV1, ETV5, FGF10, FLI1, FNIP1, FOSL1, FOSL2, FOXA1, FOXM1, FOXP2, FSTL3, GABPA, GATAD2B, GREM1, GRHL2, H1-2, H1-4, H1-5, H2AZ1, HDGF, HEXB, HEXIM1, HGF, HLF, HMBOX1, HMG20A, HMGB2, HNF4G, HOXA1, HOXA5, HOXB3, HSPH1, HYAL2, ID3, ID4, IGF1, IKZF5, IL1A, IRF6, JUP, KANK2, KAT2B, KDM6B, KLF10, KLF11, KLF12, KLF16, KLF8, KPNA6, LDB1, LDB2, LRRFIP1, MAFF, MAFG, MED25, MEF2A, MEF2C, MEOX2, MITF, MLX, MMP12, MORF4L2, MOSPD1, MYB, MYC, MYOCD, NAMPT, NCOA7, NDN, NFATC2, NFATC3, NFIX, NFYC, NOG, NR0B1, NR2F6, NR3C1, NR5A2, OVOL2, PATZ1, PAWR, PAX9, PBX2, PBX3, PDE2A, PEG3, PER3, PID1, PIK3R1, PITX1, PLA2G1B, PLAG1, PLAGL1, PLK3, PPARD, PPARG, PPRC1, PRDM5, PROX1, RCOR2, RCOR3, RFX3, RGCC, RIGI, RITA1, RORA, RPL23, RPS14, RUVBL2, RYBP, S1PR1, SAP30, SATB2, SBNO2, SIX1, SIX2, SKAP1, SLC40A1, SMAD1, SMARCA2, SMARCB1, SNAI1, SOX2, SOX4, SP100, SPDEF, SQSTM1, SREBF1, SSBP4, STAT4, STRAP, SUV39H1, SUV39H2, TAF7, TAF9B, TBX2, TCF21, TCF4, TEAD2, TEAD3, TET1, TFAP2A, TLR3, TRIM28, TSHZ2, TXNIP, XBP1, YBX3, ZBTB20, ZC3H12A, ZEB2, ZFPM2, ZNF136, ZNF24, ZNF366, ZNF431, ZNF589, ZNF649, ZNF750

Column: pone.0240633.s009.xlsx-Genes_of_males_in_the_pathway-gene_name
Caption: (XLSX)  Click here for additional data file
Genes (115): ACOX1, AK6, ALDH1A3, ALG3, AMFR, AMOTL2, AP2M1, ASAH1, ATF6, ATG3, ATP6AP1, ATP6V0B, ATP6V0D1, ATP6V1A, B3GALNT1, BAG2, BCAP31, BMP2, CDA, CERS2, CERS4, CHIT1, CHKA, CRK, CSGALNACT1, CTPS2, DEGS1, DERL1, DNAJC6, EDEM2, EDNRB, ENPP3, FUT8, G6PC3, GABARAPL1, GAD1, GALNT1, GALNT14, GALNT6, GLB1, GNS, H2AC11, H2AC17, H2AX, H2BC14, H3C1, H3C11, H3C12, H3C2, H3C3, H4C1, H4C2, H4C3, H4C4, HEXB, HSPA1A, HSPA5, IDH2, IFNA6, IL1A, INPP4B, IPPK, ISYNA1, ITGA3, ITGB1, LAMB3, LAMC2, LDB1, MAT2A, MINPP1, MITF, MLKL, MOCS2, MYL12A, NDUFA13, NDUFV1, NTPCR, P4HA2, PCYT1A, PGM1, PI4K2A, PIGK, PIGL, PLCB1, POLR3B, POP4, PPARD, PPARG, PPP2CA, PPT1, PROM1, PSMC2, PSMC4, PSMD8, PYGL, RAB31, RAB5C, RAB7A, RIOK2, RRAGC, RRM2B, SAR1A, SIX1, SMAD1, SNX2, SPR, STAM, TFG, TM7SF2, TNFRSF10B, TPM3, TUBA4A, UBQLN1, UTP4, XYLB

Column: pone.0240633.s009.xlsx-Genes_of_females_in_the_pathway-gene_name
Caption: (XLSX)  Click here for additional data file
Genes (254): ACLY, ACSS2, ACSS3, ACY1, ADH1A, ADH1B, ADRM1, ADSL, ADSS1, AGMAT, AHCY, AKR1C3, AKT1S1, ALDH18A1, ALDH1A2, ALDH3B2, ALDOA, AMY2B, AOC3, AP2S1, ARPC1A, ASPA, ATF6B, ATG101, ATG16L1, ATG9B, ATM, ATP6V0A4, B3GALNT1, B3GALT2, B3GALT5, B3GNT3, B3GNT4, B3GNT5, B3GNT6, B4GALNT1, BAX, BCAP31, BCL2L1, BDKRB2, BRAF, BRCA1, CBLC, CBR1, CBR3, CCR4, CDA, CDK14, CDO1, CHKA, CHMP1B, CHST10, CKAP4, CKS2, CLDN10, CLDN7, CLDN8, CNDP2, COASY, COX6B2, CREB3, CREB3L1, CREB5, CSH1, CTTN, CXCL8, CYC1, CYP24A1, CYP2C8, CYP2E1, CYP2U1, CYP4F3, DDIT4, DDX5, DERL3, DGKE, DLAT, DLD, DPAGT1, DPM2, DUSP6, EGLN3, EIF6, ELK4, EMG1, EPN3, ERG, ETV1, ETV5, EXT2, FASN, FGF11, FLI1, G6PC3, G6PD, GCLC, GCLM, GDA, GFUS, GMPPA, GNB2, GNE, GNG11, GNG2, GNG7, GNL3, GNPNAT1, GOT1, GOT2, GPAA1, GPAT3, GPI, GTF2A1L, GTPBP4, GUCY2F, H2AX, H2AZ1, H3-3B, HGS, HKDC1, HMBS, HMGCLL1, HMGCR, HPGDS, HSD17B4, HSD17B6, HSP90AB1, HSPA1B, HSPBP1, HSPH1, HYAL1, HYAL2, IGF1, IL6ST, IMPDH2, INPP5B, IPMK, IRS2, ITPA, ITPKC, JUP, KAT2B, KDM6A, KL, KYNU, LAMB3, LAMC2, LDHA, LPCAT4, MAN1A1, MAN1C1, MARVELD3, MCAT, MDH2, MEF2C, MGAT4A, MGAT4B, MGLL, MMP1, MTR, MVB12A, MYC, NAMPT, NANS, NDST1, NDUFS8, NME1, NME1-NME2, NNT, NOL6, NRBF2, NTRK2, NUDT2, NUDT5, ODC1, PAFAH1B3, PAICS, PAPSS2, PBX3, PCNA, PFKP, PGAM5, PGD, PGK1, PIGW, PIK3R1, PKM, PLA2G12A, PLA2G1B, PLA2G4C, PLA2G5, PLCG2, PLPP2, PLPP3, POLR2I, POLR3H, POP7, PPP2R2C, PRKACB, PSMA5, PSMB3, PSMB5, PSMB6, PSMB7, PSME3, PTGDS, PTGES, PTGES2, PTGIS, PYGB, RAD51, RASA2, RBL2, REV3L, RGN, RPP25L, RPP38, RRM2, SACM1L, SEC23B, SHC3, SHMT2, SLC2A1, SMURF1, SOS2, SP100, SPATA2, SPTLC3, SQSTM1, SRC, ST3GAL5, ST3GAL6, SYNJ1, TALDO1, TGFBR2, TJP3, TKFC, TKT, TNFRSF10B, TP53INP2, TRADD, TRAF2, TRAF4, TRAK2, TSG101, TUBA1C, UCK2, UGDH, UTP14A, VPS25, VPS37C, WNT7B, YBX3, ZFYVE27

Column: pone.0240633.s009.xlsx-Intersection_of_genes-gene_name
Caption: (XLSX)  Click here for additional data file
Genes (181): ACLY, ACOX1, ACSS2, ACSS3, ACY1, ADH1A, ADH1B, ADSL, ADSS1, AGMAT, AHCY, AK6, AKR1C3, ALDH18A1, ALDH1A2, ALDH1A3, ALDH3B2, ALDOA, ALG3, AMY2B, AOC3, ASAH1, ASPA, ATP6AP1, ATP6V0A4, ATP6V0B, ATP6V0D1, ATP6V1A, B3GALNT1, B3GALT2, B3GALT5, B3GNT3, B3GNT4, B3GNT5, B3GNT6, B4GALNT1, CBR1, CBR3, CDA, CDO1, CERS2, CERS4, CHIT1, CHKA, CHST10, CNDP2, COASY, COX6B2, CSGALNACT1, CTPS2, CYC1, CYP24A1, CYP2C8, CYP2E1, CYP2U1, CYP4F3, DEGS1, DGKE, DLAT, DLD, DPAGT1, DPM2, ENPP3, EXT2, FASN, FUT8, G6PC3, G6PD, GAD1, GALNT1, GALNT14, GALNT6, GCLC, GCLM, GDA, GFUS, GLB1, GMPPA, GNE, GNS, GOT1, GOT2, GPAA1, GPAT3, GPI, HEXB, HKDC1, HMBS, HMGCLL1, HMGCR, HPGDS, HSD17B4, HSD17B6, HYAL1, HYAL2, IDH2, IMPDH2, INPP4B, INPP5B, IPMK, IPPK, ISYNA1, ITPA, ITPKC, KL, KYNU, LDHA, LPCAT4, MAN1A1, MAN1C1, MAT2A, MCAT, MDH2, MGAT4A, MGAT4B, MGLL, MINPP1, MOCS2, MTR, NAMPT, NANS, NDST1, NDUFA13, NDUFS8, NDUFV1, NME1, NME1-NME2, NNT, NTPCR, ODC1, P4HA2, PAFAH1B3, PAICS, PAPSS2, PCYT1A, PFKP, PGD, PGK1, PGM1, PI4K2A, PIGK, PIGL, PIGW, PKM, PLA2G12A, PLA2G1B, PLA2G4C, PLA2G5, PLCB1, PLCG2, PLPP2, PLPP3, POLR2I, POLR3B, POLR3H, PPT1, PTGDS, PTGES, PTGES2, PTGIS, PYGB, PYGL, REV3L, RGN, RRM2, RRM2B, SACM1L, SHMT2, SPR, SPTLC3, ST3GAL5, ST3GAL6, SYNJ1, TALDO1, TKFC, TKT, TM7SF2, TRAK2, UCK2, UGDH, XYLB

Column: pone.0240633.s005.xlsx-S4_Table-S4_Table_Nodes_in_the_male_lncRNA-mRNA_expression_correlation_network
Caption: lncRNAs and mRNAs in these networks, the degree of centrality was calculated (S3 and **S4**)  Nodes in the male lncRNA-mRNA expression correlation network.(XLSX)  Click here for additional data file
Genes (176): ACOX1, AIMP1, AK6, AMFR, ARHGAP21, ASAH1, ATF6, ATF7, ATG3, ATP1B3, ATP6AP2, ATP6V1A, AUTS2, BAG2, BCAP31, BLOC1S2, BLZF1, BMP2, CAP1, CDH2, CDH26, CDON, CERS2, CERS4, CHKA, CHML, CHP1, COPS7A, CRK, CRTAP, CRYM, CRYZ, CSGALNACT1, DAG1, DEGS1, DERL1, DIAPH1, EDEM2, EDN1, EDNRB, ENPP3, EPHB1, ERLIN1, FOSL2, FSTL3, FUT8, G6PC3, GAD1, GALNT1, GLB1, GNS, GPRC5A, GRPEL2, H1-2, H1-4, H1-5, H2AC11, H2AX, H2BC14, H3C1, H3C11, H3C12, H3C2, H3C3, H4C1, H4C2, H4C3, H4C4, HEXB, HEXIM1, HMGB2, HOXA1, HOXB3, HSPA1A, HSPA5, ID3, IKZF5, IL1A, ISYNA1, ITGB1, JMJD6, KLHL18, KPNA6, LAMB3, LDB1, LMNA, LMO7, MAT2A, MCFD2, MDK, MED7, MED8, MIER1, MINPP1, MLKL, MOCS2, MOSPD1, MST1R, MTMR9, MYADM, MYB, MYCBPAP, MYL12A, MYO1C, NCSTN, NDEL1, NDFIP1, NDUFA13, NR3C1, NTPCR, OGFOD1, P3H2, PATZ1, PCYOX1, PCYT1A, PEX12, PEX19, PGM1, PI4K2A, PIGK, PLAUR, PLK2, PLK3, PLOD3, POP4, PPARG, PPP2CA, PPT1, PRNP, PROM1, PSMC2, PSMC4, PSMD8, PTPRM, PYGL, RAB14, RAB31, RAB5C, RAB7A, RETSAT, RFX3, RHOF, RIOK2, RNF149, RRAGC, RRM2B, S100A13, SAR1A, SCAMP1, SIX1, SIX2, SLC16A4, SLC71A2, SLCO4A1, SNX2, SNX24, SNX27, SOX2, SPR, SPTBN2, STAM, TAF6L, TFG, THBD, TMED7-TICAM2, TNFRSF10B, UBQLN1, UTP4, VAMP3, VAT1, YIPF5, ZBTB35, ZNF43, ZNF711, ZNF750, ZNF827

Column: pone.0240633.s004.xlsx-S3_Table-S3_Table_Nodes_in_the_female_lncRNA-mRNA_expression_correlation_network
Caption: of the lncRNAs and mRNAs in these networks, the degree of centrality was calculated (**S3**)  Nodes in the female lncRNA-mRNA expression correlation network.(XLSX)  Click here for additional data file
Genes (231): ABCC2, ACLY, ACVRL1, ADAMTS9, ADARB1, ADH1A, ADH1B, ADIRF, ADRM1, AHCY, AKR1B15, AKR1C1, AKR1C2, AKR1C3, AKT1S1, AMY2B, AOC3, AP1S1, ARHGAP11A, ASPA, ATF5, ATF7IP, ATG101, ATG9B, ATP6V0A4, ATXN3, AURKB, B3GALNT1, B3GNT4, B3GNT6, B4GALNT1, BAIAP2L1, BAX, BAZ2B, BCL6B, BDKRB2, BLID, BMAL2, BMPR2, BRCA1, BUD31, CAPN5, CASP8AP2, CCNB1, CCR4, CCT3, CCT5, CDC20, CDH5, CDO1, CFL1, CHD9, CHEK1, CKS2, COPS6, COX6B2, CYP2C8, DCN, DSP, E2F4, E2F8, EDNRB, EIF6, ELMO3, EMG1, EPAS1, EPN3, ERG, ESPL1, ETV1, FBXW5, FBXW9, FGA, FGG, FLI1, FOSL1, FOXM1, FUZ, FZD4, G6PD, GCLC, GDA, GFUS, GNB2, GNG11, GNG2, GPAT3, GPI, GREM1, GTF2A1L, GTSE1, GUCY2F, H2AX, HDGF, HEG1, HGS, HIRA, HMBS, HMGCLL1, HOXA4, HOXA5, HOXA6, HP1BP3, HSD17B6, HSPBP1, IL6ST, IRAK1, KANK2, KARS1, KAT2B, KDM6B, KDR, KIF18A, KL, KMT2C, KPNB1, KRT18, KRT8, LAMB3, LAMC2, LDB2, LEPR, LMO3, LRRFIP1, LTBR, MAD2L1, MED25, MEF2C, MELK, MGAT4B, MGLL, MOK, MTFP1, MYOCD, NACC1, NDST1, NDUFS8, NFATC3, NME1, NOL3, NOSTRIN, NOTCH4, NOX4, NQO1, NR5A2, NTRK3, NTSR1, OR56B4, PAFAH1B3, PAICS, PAK6, PCNA, PDE2A, PGAM5, PIGW, PIK3R1, PKM, PLA2G1B, PLCG2, PLK1, PLPP2, PLPP3, POP7, PPIF, PRDM5, PRDX3, PRSS3, PSMB5, PSMB7, PSME3, PTGDS, PTGR1, PUF60, RAD51, RAMP3, RANGAP1, RCOR2, RCOR3, REV3L, RFWD3, RGN, RPP25L, RPS4X, RRM2, RUVBL2, S1PR1, SFN, SLC25A39, SLC2A1, SMAD6, SMARCA2, SMURF1, SOS2, SP110, SRXN1, STC1, STRAP, STX1A, SYNJ1, TAF10, TAF6, TALDO1, TBX2, TBX4, TCEANC, TCF21, TEK, TFAP2A, TIE1, TKT, TLR3, TMEM132A, TNS2, TPX2, TRIM28, TRIM31, TUBA1C, TXNRD1, UBE2C, UBE2T, UCK2, USP13, UTP14A, WIF1, ZBTB20, ZEB2, ZNF302, ZNF366, ZNF383, ZNF521, ZNF644
